Paper: PMC13797987
Source: Rummagene, which extracts columns of genes from supplementary tables. Genes are given as human symbols even where the study used another organism, and not in the table's order.

Column: GCC-65-e70202-s001.xlsx-Junctions-5_gene
Genes (5): GPRC5B, MYB, MYBL1, TPR, ZFTA

Column: GCC-65-e70202-s001.xlsx-FusionSeeker_calls-Gene1
Genes (105): ABI2, AMBRA1, ANXA2, ATG10, BEST1, CAND2, CARM1, CCDC152, CCSER1, CD24, CFAP46, COX6A1, CSF1R, DACH1, DHFR, EEF1A1, EEF1B2, EEF1G, EIF3A, EIF3CL, EIF4G3, FAU, FTL, GALNT9, GAPDH, GOLGA3, GOLGA8A, H3-3A, HBA2, HECTD4, HNRNPA1, ITGB1, JAKMIP3, LYPD8, MFAP2, MLF2, MT-ATP6, MT-ATP8, MT-CO1, MT-CO2, MT-CO3, MT-CYB, MT-ND1, MT-ND2, MT-ND3, MT-ND4, MT-ND4L, MT-ND5, MT-ND6, MUC5AC, MYB, MYBL1, NALF1, NBEAL1, NKIRAS1, NPIPB3, NPIPB4, NTRK1, NUDT17, OOEP, PABPC3, PCBD2, PCOLCE2, PDZK1, PIGK, PLEKHA7, POU3F3, PTMA, PTPRG, RCN1, RPL13, RPL22, RPL23A, RPL24, RPL26, RPL29, RPL3, RPL34, RPL4, RPL5, RPL6, RPLP0, RPS15A, RPS2, RPS23, RPS24, RPS25, RPS29, RPS3A, RPSA2, SERHL2, SLC35E2B, SMOC1, SNX6, SNX9, STEAP1B, STK32C, TAOK3, THSD4, TLN2, TMEM132C, TMEM255B, TPT1, TXNRD1, WDR47

Column: GCC-65-e70202-s001.xlsx-FusionSeeker_calls-Gene2
Genes (101): ADGRE3, AKNA, ANKRD28, APOO, ARID1B, ARL14EPL, BAIAP2L1, CCDC187, CFAP46, CHCHD3, COL23A1, CSF1R, DGKI, DTWD2, DYNLT2B, EEF1A1, EIF3C, EPHA5, FLVCR2, FTH1, GALNT9, GAREM1, GLDC, GOLGA8B, GREB1, HBA1, KIZ, MAP3K13, MC1R, MECOM, MT-ATP6, MT-CO1, MT-CO2, MT-CO3, MT-CYB, MT-ND1, MT-ND2, MT-ND3, MT-ND4, MT-ND4L, MT-ND5, MT-ND6, MYC, NAA15, NACC2, NALF1, NDUFA10, NFIB, NPIPB4, NPIPB5, NPM1, NR2F2, NUDCD3, PABPC1, PCYOX1, PDIA3, PIAS3, PNPLA8, POLA1, POLB, POLG, PPIA, PTMA, PTMS, PTPRD, RAPH1, RPL10, RPL10A, RPL12, RPL13A, RPL14, RPL17-C18orf32, RPL18A, RPL3, RPL35, RPL36A, RPL39, RPL4, RPL7, RPL7A, RPL8, RPL9, RPS10-NUDT3, RPS11, RPS19, RPS2, RPS23, RPS27A, RPS28, RPS3A, RPS7, RPSA, SELENOP, SIK1, SLC35F1, STEAP1B, TAFA5, TMEM132C, TMSB4X, TPR, WDR47
